Paper: PMC10286982
Source: Rummagene, which extracts columns of genes from supplementary tables. Genes are given as human symbols even where the study used another organism, and not in the table's order.

Column: pone.0283340.pdf-0-Drug_Category; pone.0283340.pdf-5-Drug
Genes (5): C3, C4A, C2, C6, C5
